Paper: PMC8079702
Gene lists read by software from the paper's tables and supplementary files (Rummagene). Names were converted to human gene symbols, whatever the organism studied; row order is not kept.

Column: 41598_2021_88489_MOESM4_ESM.docx-0-Gene
Caption: 13 downregulated (fold-change > |1.5| and adjusted p < 0.05) (Fig. 5A) (Supplementary Tables **S2**)  Supplementary Table S2
Genes (30): SRGN, CXCL8, IGFBP5, S100A9, SELE, CXCR1, CEMIP, FPR1, NCF2, HCAR3, TNFAIP6, SELL, UGT2A3, OSM, STEAP4, CSF3R, IL6, CHI3L1, TREM1, AQP9, IL13RA2, ADH1C, STC1, IL1B, CXCR2, TAGAP, PTGS2, MNDA, GBP5, VNN2

Column: 41598_2021_Article_88489.nxml--Gene
Caption: those with “predictive” power for treatment outcome. Initial analysis of transcriptomes from UC patients (GSE1**2**)  Predictive performance of UC20R resistance gene signature for treatment response to anti-TNFα and anti-α4β7. (GSE73661, GSE12251) (n = 25 non-responders, 21 responders for anti-TNFα; n = 35 non-responders, 18 responders for anti-α4β7)AUCAQP9CEMIPCHI3L1CSF3RCXCL8CXCR1CXCR2FCGR3B/3AFPR1IGFBP5IL1BNCF2PTGS2S100A9SELESTC1STEAP4TNFAIP6TREM1VNN2
Genes (19): STEAP4, NCF2, IL1B, STC1, CXCR1, TNFAIP6, CXCR2, S100A9, CHI3L1, SELE, FPR1, CEMIP, VNN2, CSF3R, AQP9, PTGS2, IGFBP5, TREM1, CXCL8
